Paper: PMC11854118
Source: Rummagene, which extracts columns of genes from supplementary tables. Genes are given as human symbols even where the study used another organism, and not in the table's order.

Column: 13071_2025_6679_MOESM1_ESM.xlsx-Batch_A-Group
Genes (7): BAG6, C6orf47, CLIC1, GPANK1, MSH5, PRB3, WHR1
